Paper: PMC12696108 (part 2 of 2)
Gene lists read by software from the paper's tables and supplementary files (Rummagene). Names were converted to human gene symbols, whatever the organism studied; row order is not kept.

Column: 42003_2025_9150_MOESM5_ESM.xlsx-Astro_MP_vs_M-Upstream_Regulator
Genes (1197): NR1H2, CDK2AP1, PGAM2, C2CD5, TGFBR2, CEBPB, EGLN3, ATP7B, MAP3K20, SPRING1, DLL3, S100A16, SQSTM1, IGFBP1, DNM1L, SP3, ESR1, GFI1B, SMC3, IL4, JARID2, USP8, SALL3, RAD21, PSMC3IP, SRD5A1, PAK3, SERPINE1, SMC1A, EIF4E, SRSF6, FGFR4, PIN1, CIDEC, GBX2, MED4, CD38, SFRP1, TGS1, PCYT1A, PREB, SLC9A6, SORL1, INSIG1, MYC, SLC6A3, STXBP3, QRFP, PPARGC1B, MRTFB, VDR, MED24, ZBTB8A, RETN, CX3CL1, DIO2, IKBKB, ITGA11, ACACA, FGF1, THRB, INPPL1, DDIT3, CCR1, RTN4, SOD2, KAT6A, FGF10, FOSB, PITX2, SOX9, SAT1, IFNB1, GTF2I, HNF1A, COP1, POU2F1, PHLPP1, FGF21, PAX1, PNPLA8, SOCS3, GRN, TP73, WT1, CFB, BCL2L12, PRKCZ, CLEC4G, P2RX4, TOM1, GPX6, PTGER4, DGAT1, ZC3H11A, LTBP4, SIAH1, HUNK, PPARGC1A, PPARG, AP2A2, NAE1, SOCS1, VIM, ADORA2A, ACOX1, FOXP1, TWIST1, WNT4, NCSTN, DMRT1, EXT1, IFNGR1, MXD4, PLIN5, SALL2, FOXD3, TSHZ3, TRIM28, HIPK2, AXIN1, PIM3, GLB1, PLCL2, RSPO1, GNMT, CASQ1, PPP3CB, KDM4A, PEX5, MAPKAPK2, STAT6, CYFIP1, EIF6, LATS2, SLK, SMAD4, STK11, PCYT2, SOCS6, ARID5A, CSF2, GABBR2, ENDOG, TLR4, PHLDA1, ACLY, PTK2, KMT2D, ACACB, IFRD1, FDFT1, CRYAB, CSNK1E, GPR151, RUNX2, TFRC, TFAP2C, INS, NR2E1, SELENOW, INHBA, KIF3A, SMARCA1, ALK, TIAL1, IL27, BAP1, NR5A1, UCP2, SMCR8, TCF7, PDE8A, ARNT2, NOS1, GSAP, NR0B2, DMPK, SMAD7, HOXA7, TNFSF14, STAT5B, PTGER3, GDF2, USP19, RHO, SAR1B, SLC40A1, HMGA1, PACSIN2, MFN2, DDX17, IRS1, CDK1, GPS2, IL33, HDAC10, RFC4, SMAD3, TSC1, FA2H, SLC35D3, TTYH1, CDC23, RET, CPT1B, MGA, TM2D3, GCKR, PDX1, HMG20A, LRP6, PML, CDK19, PTEN, PKM, HIF3A, LCN2, NFYA, TNFRSF11A, HES1, STARD5, METTL14, SCN1B, IRF6, SMAD2, TMEM165, BRAP, PTPRD, GREB1, OLR1, CDK8, HNF4A, PCLAF, YTHDF1, ERBB2, RELN, NR1H4, FGFR2, ELOVL3, FANCD2, PTGS2, APOE, ATG5, SLC39A14, NOX4, VHL, SF3B1, TCF12, PRPF19, INHA, PEX5L, FGF4, KLB, KLF11, EED, BCL6, MLXIPL, ABCG1, CPEB1, ABRA, CCN6, SETD2, SMYD1, FERD3L, TGFB1, EGF, SNX31, PLAU, TNFRSF8, GYS2, PAK1, BCKDK, PLP1, CCN5, TARDBP, SOX14, EIF2B5, ACSS2, TNC, STAM, KCNT1, IGF2, MPZ, SLC30A3, AGER, FADS2, FOXC1, KAT5, RUNX3, CHUK, KRT15, PBX1, CD40, CHKB, RRM2B, MYB, IER3IP1, ZBTB14, LHX1, IL1A, PSEN2, FKBP8, PPP3R1, MYRF, SOX2, MEN1, CLIC4, HAO1, ID1, GATA4, OXT, BRAF, FYN, CH25H, TMPRSS6, CUL3, HOXA4, MECP2, EGFR, CHD5, FN1, BCAR1, RBM47, ADAMTS12, LMNA, PRKAA1, HNF4G, TRIB3, OMA1, AEBP1, GUCY1B1, NLRX1, ILKAP, PRMT5, COL6A1, CEP120, SRD5A2, POMC, KLF4, UPF1, JAK2, KRT1, CSF1, TREM2, GPRC6A, APOB, AGPAT2, SESN2, NCOR1, RNF167, EGR1, SPTLC2, LPL, RHOA, PRNP, TNFAIP2, CAMK2G, FOXL2, DNMT3A, TAF4, CD44, CADM4, CREBZF, MBOAT7, CAVIN1, PERM1, CFTR, IFNG, BRD4, E2F1, MT2A, LGMN, FOXO1, NR1H3, PRKAG3, NEDD9, NR3C1, TGM2, YY1, HEXIM1, HELLS, ZMPSTE24, POU5F1, USP37, NGFR, FASN, FOXA2, RPTOR, RARG, BHLHE40, TRMT6, SETDB1, ELOVL2, MYH9, ANK2, HMOX2, PAGR1, FGF2, CASR, BDNF, SIRT6, NUS1, HEPH, APC, SKIC2, BCAP31, TFF3, INSIG2, RAB23, RPL22, CSDE1, PRKDC, LMO2, DDX1, PPP1R15A, MAPK6, IL1B, APLP2, PDZK1, NPC1L1, SMO, EIF4EBP2, RECK, FFAR1, CCNT1, GLUD1, PLCL1, WWOX, NFIC, NEURL1, BMP4, DDI2, BTC, MXI1, FBLN2, NR2F1, MYOC, MED20, PER1, FGF19, CPEB3, IL6ST, GFAP, WNT3, LRP5, SHH, INSR, ZNF503, ETV5, FBXW7, CPE, MYADM, DKK1, SLCO1C1, RBL1, ADAM12, GSK3B, MUC4, PHF2, GLO1, SOX15, STAT1, SPEG, MAPK8, TRIB2, GPER1, APH1A, XDH, THBS4, EPAS1, CCR2, ABCA1, FEV, KDM1A, APOM, LRRC8C, RND3, NCOA2, FGFR1, ICMT, MYF6, SNAI1, IGF2BP3, CCNI, PTPN1, RBMS1, PTTG1, KCNE3, LAMA2, SMPX, SIK1, TNFSF11, MAPT, TACC3, CXCR4, STARD3, ZDHHC21, ADCY1, VPS26A, WNT3A, EXOC3L1, EVC, NGF, CTSB, PCBP2, TXNRD1, SP1, MED13, RELB, USF1, B9D1, XPC, HOXA11, TP63, MAPK7, ELL2, ZC3H14, MAP2K1, TAFAZZIN, ZNRF3, QKI, CDK5, ABHD5, EOMES, TNR, EIF2AK4, P2RY14, PPM1D, PAK2, PTCH1, BTK, CHADL, HOXA10, CNBP, ADAM10, PRMT1, VLDLR, MANF, MYCN, ETNPPL, LYL1, GJA1, ACVR2B, CXXC4, SPTBN4, MYL3, MGLL, ASXL1, RYR2, CDH1, OGT, POFUT1, RND2, EPRS1, AR, SREBF1, ATP2A2, ST13, NUMB, NFATC1, GCG, BMP7, GDF9, FOXD1, GPR37, TET2, ESR2, ADAMTS3, NKX3-2, HRAS, PER2, SPHK2, GAS1, UBQLN2, GLI1, EIF4G2, DCC, TCF7L1, ERFE, SERPINF1, CAMKK2, RB1, MAZ, PTN, HOXA2, LPCAT3, USF2, NOTCH3, GUSB, CD248, PRKAA2, OSM, ATF6, TRAPPC1, FREY1, NHERF2, EFTUD2, GRM5, KLF15, CISH, SEMA7A, MKNK1, HGF, OTX2, AKT1, INHBE, NRG4, BHLHA15, MAF, CD36, IGF1, SKI, STAT5A, ID3, NKX2-1, CDH2, PDGFRB, APAF1, PRDM16, KITLG, ATF3, CPSF6, CNGB3, TCF7L2, BACH1, RFXANK, PEAR1, BUB1B, HMGB1, TCF20, POSTN, CTSS, SRC, TMEM184B, LIF, PTPN13, FZD7, MAP4K4, LGALS12, SIN3A, FMR1, SURF4, FCER1A, RBFOX1, RBM14, KCNJ2, MCOLN1, GRIN2A, S1PR4, AHR, SKP2, DVL2, LMNB1, ACAT1, SPOP, PRKCB, LPAR3, RIPK1, BMP2, FOXO3, SH3TC2, METRNL, RNASEH2B, XBP1, LSS, ZMIZ1, GSDMD, CNR1, ONECUT1, FKBP5, GATAD2B, HSD11B1, LAMA4, MYOCD, SLC16A2, PTPRJ, NR1I3, CEBPA, FMO3, FLT3, RBPJ, HIC1, MLX, MBD3, ERBB4, HIF1A, NANOG, TYK2, AMOT, KDM4C, CDT1, TP53INP1, ZBTB7C, GPR174, MME, ADAMTS7, DDX25, MAPK9, ULK4, DAB2IP, EDN1, SYT4, LCAT, SAMD8, SOST, TMEM231, ELOVL5, THRA, RAB2A, PTBP1, LIPE, FOS, GJC2, GPR87, MMP9, MTTP, CTNNB1, SMAP2, GH1, RPL9, PSME3, MEF2D, NFKBIA, CGA, SLITRK2, LDLR, PRKN, ARRB1, HTT, RUNX1, ZNF148, AGT, ZEB2, EGR2, ERBB3, POU2AF1, PKD1, NFE2L2, SAV1, RXFP2, TSC2, PABPC1L, IPMK, HNRNPK, SLC17A7, MTDH, NBN, CAV1, PKNOX1, INTU, TNS4, BMP10, RXRA, KLF2, SCARB1, RARA, ITK, VEGFA, LGR4, ERN2, TEAD4, MYBL2, GJA8, CAMK2D, PPARD, HDAC5, ARID1A, BMI1, CHLSN, PROKR1, NR5A2, PAPPA, IGF2BP1, RETNLB, DYRK2, SGK1, GHRL, SV2B, CNPY4, DNMT1, EGLN2, SLC13A1, PSEN1, EGR3, GNAS, IRF8, LRP8, MAPK8IP3, ELF4, CYP7A1, NRIP1, CCND1, EBF1, MRTFA, HPGD, PAIP2, DUSP5, TP53, LYN, TRH, OSBP, IL6, BCL11B, AIP, TXLNG, CRY1, HSP90B1, SPHK1, CTNNA1, THPO, FERMT2, MAPK14, JUNB, TRMT61A, RPS6KB1, PPIB, FOXC2, SOAT1, HNRNPL, CALR, LAMTOR1, APOC1, GPR17, PAX6, BMAL1, POPDC1, GNA11, YTHDF3, SIX5, ABCC9, KAT2B, C9orf72, UBE2O, IKBKG, DDIT4, BAG3, CEMIP2, SLITRK5, C1QTNF2, HOXB3, SCX, ADRB1, ZFP36L2, HNRNPAB, MAP3K10, CCAR1, H2AX, RXRG, HOXC8, CSNK1G3, IL2, MECOM, HUWE1, IL10RA, ADAM17, GFI1, RAC1, ALDH1A2, WDFY2, ADIPOQ, RRAS, LEF1, CRBN, IRF9, ZBTB22, PXDN, BAG1, TRIM63, CCBE1, FKBP10, TGFB2, ATG7, SMAD1, PMEPA1, KLKB1, EPOR, MPV17L, MDM4, MAFG, CEBPD, PNPT1, NCOA6, SRF, ID4, SOX17, FDXR, SPP1, SV2A, REST, IL4R, UCP1, HDAC3, PRKCD, CLCN1, NR1I2, LEPR, ESRRA, PRKCA, IAPP, YIPF6, MAP3K7, GPR37L1, GRM3, USE1, MBTPS1, TMBIM6, ARAP1, KLC1, SIRT1, CREB3L1, GJB6, GSR, SNAI2, NSMCE3, CYP51A1, CR1L, RAB31, ISLR, AIRE, SCAP, NCOR2, FSHB, OGA, DBI, SEL1L, TFE3, EEF2K, GLIS2, AP2A1, IRS2, IL5, RORA, SP100, CDK9, NEUROG3, NR3C2, IHH, RGS4, MDC1, APBA2, FUT8, PISD, FBXL8, GPC6, NOS2, HMGB2, TFEB, G6PC1, CRY2, CALCA, MNT, MED1, SHANK3, CREBBP, MEX3A, IL3, RGS2, FOXO4, ELAVL1, LEP, FGFR3, DYSF, CCNC, BAG6, SYMPK, TAF4B, IFT88, ADA, NUPR1, HSD11B2, KLF6, RAX, NAP1L1, RARB, KRAS, ARCN1, RPS6, SDCBP, ATXN7, ABCA7, HSD17B4, WWTR1, COLQ, MMP2, PIK3R1, HDAC4, AQP11, HSPA9, LGALS3, FUS, APP, FAS, GNB1, SIRT3, TBX5, TNFSF13B, C1QA, ETV3, NR4A1, DNAJA4, ATIC, EGLN1, PIAS1, ZDHHC7, RRM2, LIMS2, PTPRB, SOX4, BACE1, STAT3, CRH, STEAP3, DGCR8, DEK, DHCR24, CREB1, MYLIP, PIK3C3, PACS1, VIP, CCN2, CHD7, YAP1, GRIN1, UMOD, DSP, APOA1, SACK1A, GAST, MSTN, REL, MEF2C, MBTD1, WASHC1, SLC25A12, SOX3, ATN1, SOCS2, NRAS, FOXQ1, ALDH2, PPARA, MTF1, HNRNPU, RGCC, RAPGEF3, LPIN1, ERN1, SOX10, TUBB4A, HSF1, RCE1, ITGB8, STK24, ADCYAP1, FNDC5, ADRA1D, TGIF2, LUZP1, IDH1, RIN1, CLOCK, RBM39, GPBP1, EREG, IREB2, FGF8, SRSF2, WNT1, NOTCH1, TGIF1, LDB1, SMARCA5, NCOA3, SPRY2, NCOA1, DDB1, CLDN1, IFNAR1, UBA6, IGSF11, NKX3-1, GNB2, LPAR1, EZH2, ZNF106, ANKH, FBH1, GADD45G, MTM1, HSPA5, SMARCA4, DCN, PLK1, DHX9, USP29, PDE3A, SIM1, CRTC2, RIPK2, NEU1, WASF1, SUFU, ATP1A1, RXRB, TXNIP, KAT2A, PCOLCE2, PRKCE, CGGBP1, ING1, PPM1B, MCPH1, KDM4D, PLD2, GPR39, MSGN1, POR, OSMR, SGPP2, ADIPOR1, MAPK1, IL17A, CCL2, JUN, TNF, AMBRA1, MTOR, TXNDC17, HSPBP1, EP300, CTNNBIP1, TOP1, EFEMP1, SREBF2, MYOG, THBS1, CDCA8, OSBPL8, CYP27A1, HFE, IRF4, NKX2-2, ATP8A2, CNTFR, NPC1, MFSD2A, BSCL2, CREM, TCF3, EHMT2, RB1CC1, ALX3, RFXAP, SIAH2, ID2, MET, AQP7, TSPO, NFIL3, ITGA3, TRIM24, GATA1, NTRK2, BPTF, ARNT, SCP2, TCF4, CD300LF, DIO3, CLDN9, TAB1, ATF4, TCOF1, PMP22, CELF1, RORC, PTH, DHH, NDN, MC4R, GLI3, MIB1, MXD3, SPARC, HDAC1, EIF2AK3, PNPLA2, EVX1, MYOD1, PSMG1, EIF4EBP1, FAM3B, PPP1R3G, CNGA3, PF4

Column: 42003_2025_9150_MOESM5_ESM.xlsx-Oligo_M_vs_P-Upstream_Regulator
Genes (421): GATA6, HSPA5, PRKAA2, ASCL1, SH2B3, GRIA1, ZC3H12A, FEV, CSF1, HUS1, GLI3, WWTR1, MBOAT7, EOMES, FOXO1, BACH1, STAT6, FDFT1, BNIP3L, HMG20A, IRS4, BACE1, SRD5A1, CLCN1, FUS, CAMK2G, H1-1, CRY1, MTDH, MCOLN1, MAPK1, IGF1, CHLSN, RAB2A, GNB2, GATAD2B, KCNJ6, SH3TC2, SERPINE1, NEUROD1, SGPL1, FGF19, PDK1, TCF7, FOXO3, BAG6, TFRC, IRS1, DNMT3B, AMBRA1, GRM2, TRPS1, GSDMD, MYOC, PPIF, SIRT1, MYB, NR3C1, KDM4C, NANOG, GRM5, NBN, DDI2, ERBB4, PPARGC1A, MKNK1, CHD8, SERTAD2, TFAP4, PTCH1, CYP27A1, TFF2, ZMPSTE24, KDM4A, SOX18, SCLY, ADAM10, DNMT3A, OXTR, LMO4, RHO, HCRT, POLR2M, ZFP36L2, ZFP91, ENTREP3, STAG1, RSPO1, FREY1, EHD3, KCNK9, NFKBIA, SELENOP, MEX3A, REST, HNRNPU, CDX1, EPRS1, SMAD4, FEZF2, RELN, BDNF, ACSL1, HDAC2, BAIAP2, KLF15, IGF2, YY1, WNT3, RRP1B, HDAC1, PSEN2, VHL, RPTOR, ETNPPL, OSBPL8, CREB1, CASR, CACNB4, DRD2, PRKCB, NLGN2, TSHZ3, CTCF, ERBB3, GRM3, MECOM, PRMT8, NEUROG2, GCG, INHA, MYCN, GMNN, CREM, MEF2D, SPOP, MAFA, GRIN2A, SCARB1, TOX, ID2, FOXO4, ID3, UBQLN2, WT1, FOXN4, MEN1, PAGR1, GPR174, TCF7L2, DUSP5, CREBBP, LMNA, INSIG2, MAPK8, PDX1, APOM, TP73, NEURL1, BRAP, TEAD4, GABBR2, ARID1A, MYOCD, HTT, SP4, GRIA2, SGK1, ATXN1, SLC32A1, CASZ1, SMURF2, TNFSF11, PDE8A, TP63, ULK4, SREBF1, CRY2, STAR, PTEN, TWIST1, TP53, HOXA11, RSPO3, RGS4, SPRING1, KLHL3, MFSD2A, SLC39A4, BCAR3, CDK2AP1, SLC7A11, PPARA, CDC42, DDX25, POR, FBXO2, EP300, RNF5, TOPBP1, FOS, ROR2, DDB1, DNAJC3, GCKR, TLX3, PRKAA1, PBX3, IGF2BP1, CHI3L1, SPTBN4, DBI, GNA11, TSC1, ACSS2, IRAK3, ESR2, HOXA3, TAAR1, ATXN7, SOX8, PRKG2, DMTF1, TGFBR2, DIO3, UBE3A, CHKB, MCPH1, KCNJ2, DEK, KITLG, ENDOG, PTGER3, HEMK2, PFKP, TGFB1, PER1, PPARG, DNMT1, CLUH, IRX2, CNTF, NLRX1, IL2, SLITRK5, IKBKG, MAP4K4, HRAS, IL1B, SYT4, MMP11, PEX5L, LEF1, QKI, G3BP1, SLC6A3, EXT1, PIK3R1, CX3CL1, H1-6, TMEM184B, STARD5, SLC16A2, ATXN2, SLCO1C1, SMO, TH, CHUK, WNT3A, TSC22D3, HOXA10, FFAR3, ACAT1, PIAS1, ELK4, BMAL1, HNRNPL, DTNA, CLSTN1, POU4F1, TASP1, PTCH2, PTF1A, EGR1, AGT, MBTPS1, NEDD9, CX3CR1, PTH, SCAP, PGR, CTNNBIP1, SLC4A3, KMT2D, TCF20, DDX17, CHADL, OGT, SOX9, EBF2, FNDC5, GPR151, ATN1, SLC30A3, GLO1, EMD, CHRNA9, SMAD2, RAPGEF1, OLIG2, IPO9, APEX1, IL4R, CTNNB1, LIPE, KIF3A, MECP2, RBPJ, AZGP1, STK11, MPV17L, AR, FITM2, SETDB1, NPC1L1, ALK, SLC18A2, MAF, LAMP2, TARDBP, GPR68, CPEB3, BOK, TIAL1, FMR1, TOR1A, TAF1, JAK2, TSC2, TAF4B, HNF1A, NFIB, GPS2, GPR39, ACE2, DMD, PAX7, COLQ, RARA, C5, NOTCH3, INSIG1, TSG101, SNCA, GCM1, HGS, HSPA9, S1PR2, LGI1, FOXP1, ATP7B, APC, GNAS, APP, CAVIN1, MRPS5, MPZ, HTR6, LIN9, PER3, NGFR, UBR2, PSEN1, LDB1, KRAS, LPAR1, NUS1, SOX3, PML, KCNE3, RORC, PYGO2, MLX, FZD6, HUWE1, FRK, HNRNPK, CLOCK, PTPRN2, GNB1, MYRF, OXGR1, BCAR1, PDYN, SOX2, GRIN1, SREBF2, COL9A1, GDF2, MED1, PAX6, METTL3, CFTR, GFRAL, CEP120, ZNRF3, ERBB2, LMO2, PKD1, RXRG, CADM4, EHMT2, CYP51A1, EGR3, SIK1, ANK2, UIMC1, ZBTB16, TAF6, NTRK2, HMOX2

Column: 42003_2025_9150_MOESM5_ESM.xlsx-Oligo_MP_vs_M-Upstream_Regulator
Genes (639): IL2, TSC1, PTPN1, CFTR, HUWE1, LEP, ILKAP, MTOR, ABCG1, LAMA4, SIN3A, NFKBIA, HTT, LMNA, GDF2, MAX, FABP1, ALB, EGR3, BUB3, GPR17, INSIG2, HDAC5, EFNB1, ENDOG, HAS2, ATXN7, NR5A1, CPE, LPIN1, SH2B3, STK11, USF1, WDFY2, LAPTM5, CCK, MAPK14, SUPT5H, WNT2B, RAB2A, NGLY1, CGA, PDGFRA, ATF4, KITLG, FNDC5, GLI3, SLC30A7, KMT2A, TOP2B, MYCN, ELOVL2, HOXD3, CRY1, CUL3, WWTR1, GATA1, C5, CXCR4, XBP1, DDX17, LIF, TLX3, SAR1B, PAK2, SLCO1C1, LRP5, BCKDK, CEP120, FDFT1, AR, PSME3, GRK5, INS, TGFB1, OSBPL8, TGFBR2, SMYD1, OLIG2, KLF6, SAMD8, GPS2, ITGB1, MAP1S, PIAS2, AGPAT2, KDM4A, SPIB, DMTF1, PTTG1, NOTCH3, GNMT, ABL1, LDB1, FUS, ELAVL1, TGFA, PMP22, GLI1, DYRK2, FOXE3, PDE3A, MECP2, CDH5, NSA2, MT3, XDH, GPR174, NFIC, SOX10, FXN, THBS4, IL4R, RAE1, KRAS, BCAP31, RELB, HBP1, DEK, IRS1, TBC1D1, IFNG, BAD, LPL, POU5F1, PTK2B, FOXO4, DDIT3, ATF6, LCN2, ACSS2, SLC32A1, IFT88, OGT, DAB1, NFYA, INSIG1, FOXO3, GHRL, BEX2, PPARD, ITGB3, SH3TC2, SREBF1, RHO, CSF1, TCF7, GDNF, CREG1, TERF2IP, ING1, RORC, KIF1B, ELOVL5, SIX5, QKI, USP19, IKBKG, H1-1, TWIST1, CSTB, LATS2, TRIM13, KLB, ACOX1, SAG, ETNPPL, TJP1, EIF2B5, LSS, GCG, CREBBP, TRIM28, NR1H3, GRIN2A, BTC, VCP, SHH, MYOC, SHCBP1, NLRX1, DGAT1, DDT, EHMT2, CHEK1, DDX25, STAR, HNF1A, FMO3, MLXIP, IL1B, EBF1, PRKCZ, SLC39A14, ESRRB, NGFR, TRIM31, TLR7, TMEM184B, HES1, MED20, WTAP, AGER, PNPLA2, TIAL1, HSF1, MEX3A, KCNE3, MFSD2A, SIRT3, GNL3L, ITGA6, PSEN2, PAX7, VDR, MKKS, SP2, RELA, CNGA3, TCOF1, SOX2, NR3C1, ETV5, SMARCA4, LGALS3, ID3, ESR2, PLIN5, EHHADH, SLC27A2, IFNB1, MYCT1, FOXO1, POLR2M, PPP1R15A, USE1, IRS2, STK17B, TPPP2, GAS1, SOX4, PRPF19, RARA, LDLR, SLC16A2, BDNF, IL3, ZNF202, DNAJC3, AMBN, SOX3, LCAT, PSENEN, ATP2A2, SERPINF1, EGR2, PRKAG3, TARBP2, PTCH1, BRD4, DISC1, ATOH1, FOS, SGPL1, IGF2, FANCD2, EIF2AK4, GJA8, GYS2, PHB1, KLF3, FERMT2, MYC, GPR37, ID2, FA2H, DDX20, IRF4, CACYBP, IL18, ELL2, HSPB8, WNT10B, RUNX1, MECOM, PPM1D, CAMK2G, UGDH, TP73, PPARG, NEUROG2, SREBF2, MTTP, BRAF, HDAC1, SMAD3, MBTPS1, CHD8, CTNS, SRD5A1, TFPI, SPRY2, MAF, HOXA10, CREB1, SIRT6, ABCA1, TRIB1, ERBB2, NFE2L2, SCAP, CHKB, SLC15A4, ERBB4, CHI3L1, E2F1, IL4, PHLDA1, PXDN, GNB2, CLOCK, CCND1, KDM4C, ANK2, MSTN, LEF1, LMO2, BACH1, MLX, CASQ1, SLC18A2, PCBP4, TNFRSF1A, PRKDC, SCARB1, SURF4, ATN1, SGK1, TREM1, WNT3, HNF4A, RHOJ, RECK, SERPINE1, EP300, P4HB, WWOX, PEX5L, BAG3, PIK3C3, UIMC1, PPARA, IFT57, KLF15, RPS6KB1, SOD2, LIPG, FOXN4, EPAS1, CLU, SFRP1, CX3CR1, TH, HOXC6, CPT1B, SLC6A2, DGCR8, SIRT1, BMAL1, APOB, RIPK2, CHLSN, GSDMD, CNTF, ZFP36L2, SPRING1, CHRNA3, GADD45G, HNRNPD, FREY1, MTDH, HELLS, HMOX2, COL6A1, NEUROG1, CHADL, FGF19, ZFP91, CD300LF, TRAPPC1, DBI, KAT5, TERF1, HIPK2, FGFR4, PNPLA8, HSPA9, EGFR, RGS2, INSR, ADIPOR1, PER1, FOXD3, HGS, FGFR1, RTN4, SNCA, THRA, H1-6, MYOD1, MKNK1, KDM2B, NR1H2, UTS2R, SKIC2, CD38, PTN, STAT4, EFNA5, MPZ, PPARGC1A, SLC6A3, NEUROG3, NRG4, CIDEC, RBM14, ANG, MAPK3, HRAS, FGF10, PTH, SOHLH2, PAX3, NR1I3, PRKAA2, ARRB1, EHD2, APC, PDX1, BAG6, ADAM10, OSM, DMD, CYP51A1, ATG5, CEBPB, FGFR3, SACK1A, BAG1, SIK1, SLC4A3, ABCA7, EFEMP1, RAD21, SGPP2, TAB1, GCKR, ABCB1, PLD1, TSG101, ZNRF3, CTNNB1, RHOB, DRD2, PCYT2, TARDBP, DCX, CRY2, SQSTM1, STIP1, POPDC1, ATXN2, RORA, VEZF1, S100A16, NPC1, GABBR2, MAPK8, TIMP1, ULK4, ATP1A1, SMC1A, COLQ, DIO2, PRMT1, ATIC, MAP4K1, PRKCB, REL, HFE, LAMTOR1, UBA6, TGS1, IL33, SMO, NUS1, MMP2, UCHL3, ERN1, MANF, ACLY, RETN, TIMP4, YWHAZ, TSC2, TOR1A, ADAMTS18, TFRC, ZNF24, DDRGK1, MAGI2, ZBTB22, SLC22A5, NPC1L1, AGT, ATG7, YTHDF2, APOE, SOX8, ERN2, PTK2, GLO1, TCF20, CTNNBIP1, NR4A2, REST, IGF1, LRIG1, UBE2O, CX3CL1, TSHZ3, APP, NFATC2, HNRNPU, NQO1, SEL1L, HNRNPL, STARD5, NR4A1, IDH1, AKT1, HSD17B4, MYD88, MED13, TJP2, AMBRA1, TCF7L2, KIF3A, TOB1, KDM6A, MMP9, IGFBP1, SLC13A1, PROM1, CREM, SPOP, ARHGAP1, DYSF, EIF2AK3, PPARGC1B, DNMT1, MAP3K7, CAV1, STEAP3, BACE1, METTL14, IFRD1, TP53, RSPO1, LIPE, LRAT, RGCC, GNB1, YY1, MEN1, KLF7, PIK3R1, RPL11, HNRNPK, ACACA, FGF21, PML, BHLHE40, MFN2, PBX3, PPP3CB, PDE8A, IL5, MAPK1, NCOA6, KCNJ2, SETD2, CREB3L4, SESN2, PKM, PSEN1, GTF2I, CITED2, ACAT1, PTEN, ACACB, BRCA2, ATP7B, TNRC6A, ELOVL3, CD40, SOX18, HMG20A, BUB1B, BCL2L12, ASF1A, NGF, TP63, NR1H4, PEX5, TASP1, PRKAA1, IL17A, MBOAT7, HEMK2, EIF6, RBPJ, PSMG1, EXT1, FFAR1, PRKCD, PAPPA, CHUK, EGR1, IKBKB, TSPO, RPTOR, POR, GPX5, MAP4K4, CLPP, RPL22, MCOLN1, G3BP1
